Paper: PMC8987207 (part 2 of 6)
Gene lists read by software from the paper's tables and supplementary files (Rummagene). Names were converted to human gene symbols, whatever the organism studied; row order is not kept.

Column: DataSheet_1.xls-Fig_1G-Beta-selection_DOWN
Caption: Advanced qPCR mix (Wisent). Primer sequences used for specific mRNA amplification are listed in **Supplemental Table S1**  Click here for additional data file
Genes (354): XAF1, EPHX3, RAB38, IL2RA, TMEM229B, TAMALIN, GBP2, SUN2, TMEM50B, MUC13, ITGA5, TNS3, ALPK1, H1-0, ADGRD1, P2RY14, CARNS1, ATP8B4, OAF, TAPBP, ANKS3, CYTH4, S100A11, NKG7, RAB6B, NOTCH3, NDRG1, TBC1D22A, TK2, DAPK1, SH2B2, ZC3H6, RAB11FIP4, CAMKV, CDK6, C1QTNF1, TPD52, CUL9, KIT, ADSS1, MCTP2, EPHA2, TSPAN2, GRIA3, UBE2L6, DNAJC6, OGDHL, TMC5, OCIAD2, EMID1, CLDN4, MPZL2, IFI44, ARHGEF12, TMEM176B, SYNGR2, XBP1, SLC68A1, TOX3, FBXL12, LY6S, SCN4B, CISH, SUSD1, TGFBR3, HMGCS2, RHBDF2, SLA2, SLC39A11, CYB561A3, ARMC7, ATG4C, WDFY4, TSC22D1, ERN1, CDH1, DHX58, CTSD, HSDL1, CCND2, MCUB, TIFA, RABL2A, ABR, IVD, NAXD, PRKCA, BMF, PPT1, CASP1, TMEM38A, SOCS3, DHRS3, TGIF1, ANKS1A, TBXA2R, COX6B2, ABI3, KCNK5, ETV6, SPO11, IL7R, RNASEL, CYSLTR1, PARP8, TERT, BST2, IKZF4, AFF3, GPRIN3, IL10RA, IFIH1, ARHGEF5, FRMD8, SYTL1, HES1, SLC12A7, PPM1H, LXN, HMGN3, NFKBIE, CLCN2, DNAI4, MYCN, DBP, PNPLA7, CDKN1A, DHCR7, NFIX, PCK2, RAB27A, TRIM14, CLEC11A, TSPAN31, ABHD15, ANKRD27, BAIAP3, SPIB, MAML3, SMARCA4, ALDOC, SPNS3, SP140, PTCRA, CPA3, NPAS2, ALOX5AP, LIMK1, FOXRED2, CTLA4, CD93, JUN, PDGFRB, LPP, GPRC5B, YPEL3, PARP14, TBC1D9B, SNX15, MGAT4A, EHD3, TSPAN9, DSTYK, LYPD6B, VWA5A, CBFA2T3, FNDC1, ADAMTS17, ADGRG1, BCL2L14, NPC1, ITGB4, PRODH, CORO2A, AKAP6, RENBP, LDLR, CLDND2, RPS6KL1, PDRG1, RGS18, TIFAB, FADS2, ALDH1B1, YPEL2, PLD4, DPP4, SNX30, HDAC4, SOCS2, NFAM1, CD79B, USP11, LDHAL6B, ABCG1, STARD10, ATN1, SNX9, ATP8A1, TBC1D8, BST1, PLAC8, REPIN1, ACY3, AHR, ENPP5, CALCOCO1, DTX3L, RIPOR2, LY6D, TMC8, TBC1D10C, ZEB2, EDNRA, PPP1R9B, CBLB, BFSP2, HSF2BP, SLC12A6, TMEM140, CAPN5, RAB44, MIB2, EPCAM, RUNX1, STAT4, SEMA4A, LRP1, TM6SF1, GRN, ARL5C, HAAO, LMAN2L, CRIP1, LYN, NOTCH1, FRMD4A, BACE1, SLC25A45, TMEM121, PATZ1, CIMAP1B, CD82, DKKL1, PIK3CD, PLCB2, PCMTD1, MGAT1, ATXN7L1, GRK3, ADAMTSL2, TCIRG1, GBP4, UCK2, CLCN5, SSTR2, IL17RB, CPT1A, ARHGAP26, ZCCHC24, PDK2, KCTD1, GTPBP2, ABCA2, METTL27, NCKAP5, BPIFC, LFNG, BHLHE40, STON2, PGAM2, SYTL3, GPR25, SELL, QSOX2, UACA, GBP6, AQP11, ARHGAP23, MAP3K8, ARHGEF10L, PLXDC1, ERG, ENTREP3, ICA1, PIK3IP1, PLXDC2, CDH23, ALDH2, IFITM3, ARHGAP32, RAG2, MYOF, PGPEP1L, HSD11B1, IFITM2, PLIN2, CPNE2, ESR1, NFE2, TMEM131, MYL10, PADI2, FADS3, ANGPT1, SLC29A3, CACNB1, EEF2K, DTX1, PHOSPHO1, FAM163B, ZFP36L2, FAM167A, GM2A, FBP1, CYFIP1, TRIM46, RTKN, NUDT16, GLB1L, TCN2, TMC6, ATP2B4, TSHZ2, RTP4, PLIN3, SLC27A1, MCOLN2, GRM4, GNS, WDR13, SCIN, DNMT3B, RXFP1, ZNF496, CLEC12A, GRINA, DTX3, GAA, PLEKHA7, SSH3, RAPGEF3, DAPP1, CMTM7, IL34, TMEM176A, MST1R, RHOBTB3, PRRG4, UNC93B1, VWCE, SLC66A3, BCL11A, GAB1

Column: DataSheet_1.xls-Fig_1G-Pre-TCR_specific_UP
Caption: Advanced qPCR mix (Wisent). Primer sequences used for specific mRNA amplification are listed in **Supplemental Table S1**  Click here for additional data file
Genes (218): HPRT1, RFC1, SLF1, PIDD1, DNMT1, IQGAP3, ESPL1, H2BC9, CEP152, CKAP5, CD2, ERCC6L, TRIM59, H4C14, EXOSC8, ORC6, GPSM2, SUPT16H, TIMELESS, ZAP70, EME1, KIF18A, DSCC1, GMPS, H4C8, MASTL, KIF18B, SMARCA5, FANCB, H2AC21, HSPA14, MYBL1, CDC7, CHCHD3, DEPDC1B, SKP2, CDC20, ERI1, POLQ, POLG, ITIH5, PLCL2, LIN54, TONSL, UBE2C, INCENP, TCF19, POLA2, RPA1, WDR76, SGO2, GEN1, ME2, SLC3A2, RECQL4, CCDC34, NSL1, SLFN12, CHTF18, H2AZ1, TUBG1, KIF14, KIF22, KIF20A, RANGAP1, H3C4, AVEN, PLK1, RBBP8, RAD51C, OIP5, SMC6, CDCA2, KIF2C, IKZF3, ARHGAP11A, RUMY1, COX6A1, TUBB4B, IFI30, E2F2, NUSAP1, XPO1, HASPIN, CENPF, ITGB2, HMGN5, DEPDC1, TMED5, ORC1, SKA1, MBNL3, GTF2A2, PRKAR2A, CD81, CD5, NEK2, UBLCP1, ATAD2, PFKP, SNRPE, TAF5, LRRC42, H4C16, BARD1, CDKN2C, CD8B, USP1, KNL1, KIF24, ASPM, CD8A, HEATR5B, CLTB, CENPU, KRAS, ID3, FANCI, UTP20, CAMK4, BLM, RFWD3, TMPO, HIGD1A, SPC24, SAXO6, ORC2, GCLM, H2AX, NAE1, PHF19, RAD54B, DEK, RAD51B, LRPPRC, GTSE1, NCAPD2, ARSI, TRMT11, NEIL3, MTHFD1L, MIA2, CIT, NT5C, HMMR, E2F8, FBXO5, PRR11, USP33, AURKA, TMEM109, FOXM1, HMGB2, RASA2, CDC25C, CD6, CDC25B, RPL14, RPA2, DSN1, CDCA3, RORC, H2BC14, GINS3, TROAP, H4C9, LRR1, CKAP2L, TTF2, PGP, HAUS6, CSE1L, MKI67, SDAD1, DONSON, OXCT1, POLE2, NDC80, HAUS7, KIF23, RAD18, CENPA, HMGB3, TK1, CDR2, ACSL3, RPP30, ETV5, PPM1G, GAS2L3, KIF20B, CCNE1, ARHGAP19, ECT2, PIF1, CENPP, CCNB2, SEPTIN11, GPD2, ATP5MC3, PRC1, TDRKH, CENPE, RTKN2, PRMT7, ROCK2, FAM111A, DBF4, FBXO48, MPP4, RACGAP1, FANCA, CDT1, ZCWPW1, CD28, BIRC5, POC1A, CBX5

Column: DataSheet_1.xls-Fig_1G-Pre-TCR_specific_DOWN
Caption: Advanced qPCR mix (Wisent). Primer sequences used for specific mRNA amplification are listed in **Supplemental Table S1**  Click here for additional data file
Genes (223): PPP1R9B, BTG1, BACH2, ALDOC, CPA3, ESR1, TAMALIN, CBFA2T3, IL10RA, LDLR, LXN, ANGPT1, TPD52, DHRS3, TMEM140, CAPN5, TMEM154, MAP3K8, FNDC1, PARP14, TBC1D9B, PAPSS2, SPNS3, ADGRG1, CTLA4, ZYX, BTG2, GM2A, WDFY4, MPZL2, ENG, EYA2, RHBDF2, TMEM131, ARHGEF10L, KCNK5, GBP2, BPIFC, SNX15, BHLHE40, VWA5A, NOTCH1, TLR6, IFIT1, TSPAN2, PRRT1, PPT1, MYL10, SLC27A1, XBP1, FADS3, NFAM1, SLC25A53, MAP1LC3B, RAB38, CD3D, PLXDC2, IRF7, AQP11, PLD3, JUN, SSTR2, ALOX5AP, ABCG1, ARMC7, ENPP5, GRINA, YPEL2, CLDN4, FBP1, IFI44, ERN1, RAG2, RAPGEF3, IFIH1, TAGAP, ZFP36L2, ARID5A, SLC29A3, HDAC4, ZBP1, FBXL12, GBP4, XAF1, DDX60, FAM117A, RGS18, NUDT16, TIFA, NPAS2, CLCN2, ARHGEF12, ADAMTSL2, GAB1, BCL2L14, HSF2BP, GNG2, IL2RA, DAPK1, HMGCS2, BMF, BAIAP3, ZC3H12A, NKG7, DYRK1B, ACY3, TMEM38A, RAB44, ZFP36L1, TRIM46, STAT4, TBC1D8, DTX3, TAPBP, SCN4B, CALCOCO1, TMEM176B, CBX4, ABTB1, KDM4B, SSH3, PLIN3, CDH1, LRP1, CIMAP1B, PDK2, PLD4, NOTCH3, CISH, ENTPD1, TNFAIP3, PRRG4, TRAFD1, ITGB4, DHCR7, WDR13, PLXDC1, AHR, DNAI4, SOCS3, ID2, HES1, ADGRD1, NPC1, CD79B, MYOF, ABI3, RTP4, MUC13, RAB6B, SYTL3, CLEC2D, NDRG1, DLG4, LDHAL6B, NFKBIE, IKZF4, RALGPS1, PGPEP1L, EPCAM, CASTOR2, PLEKHA7, DTX3L, RPS6KL1, EPHX3, LPP, ZEB2, PTCRA, SPIB, GBP5, CACNB1, PHOSPHO1, ZCCHC24, FRMD4A, RAG1, QSOX1, TGFBR3, TSHZ2, SYTL1, EMID1, NFATC2, SP140, DDIT4, IFITM3, CCDC125, LYN, CDH23, ANKS3, SFT2D2, SMARCA4, BST1, HINT3, SCIN, GBP6, CDKN1A, CBLB, MYCN, SOCS2, REPIN1, CAMKV, SP100, ERG, SLC66A3, RXFP1, RIGI, EPSTI1, CD82, KDM5B, CPNE2, IRF9, TCIRG1, CD53, TOX3, GRN, ARL5C, DHX58, CASP1, STARD10, TSC22D1, IL34, CLDND2, UNC93B1, TMEM176A

Column: DataSheet_1.xls-Fig_1G-CD8_TCR_specific_UP
Caption: Advanced qPCR mix (Wisent). Primer sequences used for specific mRNA amplification are listed in **Supplemental Table S1**  Click here for additional data file
Genes (686): MYO10, HSPA5, FBL, RPS17, PUS7, PLAC9, SAP30, HAT1, NR4A3, YWHAE, ZSWIM7, TAGAP, AKAP1, SLC25A39, EIF2B5, GSDME, RSL1D1, ARHGDIG, ORC1, LONRF1, ZBTB32, VDAC1, PPIF, GTF2H4, KRR1, SDHB, PRDX3, HEATR3, IL3, KTI12, RUVBL1, GABARAPL1, PSMB6, IFRD1, GRWD1, COX5B, AK4, RPL27, NUDT2, RPL7A, UBE2Q2, MRPS33, PPAN, METTL16, DENR, PREP, SLC19A1, MRPS28, MRPL51, SLC25A1, TBL3, RPL3, HNRNPA3, UXT, PRKCI, POLR1G, COQ7, MCM7, NIFK, TIMM8B, NHP2, RNASEH2B, RNPEP, TBX21, PLP2, PSMB3, PSMA6, HACD1, IARS1, ELOC, KGD4, RPL15, DUSP4, IRAK1BP1, DRG2, ST13, ATP5MK, FOS, PRPF31, ANP32B, SUMO2, TNFSF14, SLC35F2, TRA2A, U2AF1, HGH1, ALYREF, NARS1, PERP, RGS16, NUP62, RCL1, TXNL1, RANGRF, EIF2B3, SERPINE2, PSMA5, IL12RB2, HSP90AB1, HPDL, IER3, DDX1, RBMXL1, PDIA6, BHLHE40, PSMA4, GET1, SLAMF7, PARL, SINHCAF, YRDC, MAOA, TNFSF4, SLC25A33, MCM2, ORC6, GTF3C5, GAR1, RPS13, SLC43A3, MRPL40, DGAT2, KCNQ5, SENP3, RPL36, CPD, HEATR1, TUBA1B, NDUFV2, NOC2L, MRPL42, FBXW8, TRNT1, UTP15, WDR74, BSPRY, NPM1, TMEM11, WDR55, RPL29, GFI1, SELENOI, MTRR, GADD45B, SLAMF1, EEA1, TBC1D7, RAB34, SIGMAR1, DNAJC19, LLPH, PGK1, LAS1L, POGLUT2, IPO4, METTL1, TIMCC, LTV1, PSMD7, FAM162A, PDCD5, ZCCHC10, RBMX2, NTMT1, SEMA4C, COPS6, IDI1, DUSP5, XPOT, DYNC2I2, RRP15, TAX1BP3, CD200, NAA20, DYNLL2, TOMM6, PLRG1, BCL2L1, HSPE1, PUS10, YBX3, SAP18, NUP54, MAPK6, DNAJC11, ZNHIT3, TNFRSF21, COPS2, RRP8, TXN, SLC29A2, CXCL10, MRPL19, GOT2, LILRB4, MEMO1, CTLA4, P4HB, MAK16, KLHDC4, GEM, APEX1, LIPG, PFKL, EIF3B, PPID, PHGDH, POLE4, EOMES, EIF2B1, TNFRSF9, FOSL1, GALK1, METAP2, ALDH7A1, NOP14, PES1, IMP4, KARS1, RRN3, IFRD2, ZMYND19, ZDHHC23, LAG3, DPAGT1, NDUFA12, CRTAM, BCAP29, BLOC1S4, CLNS1A, CFDP1, TUFM, CD83, TLCD1, TADA2A, SLC16A1, LAD1, LSM7, NELFE, RBM3, NSD2, PSMA3, THUMPD1, MRPS18B, PPP5C, BTG3, GMPPB, NDUFC2, RGS1, CTSZ, SEMA7A, NCS1, MIS18BP1, ATP5MC1, MRPL45, DIMT1, MRPL1, JUN, THOC3, PNO1, NOP2, TSPAN6, ATP5PB, TCP1, CHST2, PIN1, REL, DNAJC2, SLC25A13, NKAIN1, PITHD1, GINS2, RRP9, USP18, WEE1, NMD3, CACYBP, CRELD2, AHCY, PDCD1LG2, OLA1, CCT3, RPL13, MRPL47, GNL2, EED, GSR, NDUFB6, UBALD2, RARS1, NDUFAF4, TIMM50, PHF6, DDX27, TFRC, PIM1, PSMB2, EMC4, TMEM238, STOML2, EPRS1, MYBBP1A, PSMA1, CCL4, XCL1, TSR2, CYC1, PSMC6, KLRC1, MARCKSL1, KCNK5, DNAJC21, GZMB, LYRM4, MX1, SNRPC, CCT4, TOP2A, MPHOSPH10, E2F3, TDG, YARS2, DUS2, SSR4, GSTO1, PFDN6, PSMD2, CHAF1B, RPS2, MDFIC, NOB1, IL2RA, QTRT2, RRP1B, SNRPD2, GADD45G, EZH2, CARS1, FLNB, NUTF2, SLC1A4, PAM16, TRMT61A, RPS12, RSAD2, CASP4, CLPP, TSFM, PECR, THG1L, MRPL2, MLKL, ERO1A, PSMB7, MRPL16, CISH, PRMT1, JOSD1, ALAD, SMN1, IL2, NOC3L, SPIRE1, SMYD1, PRELID2, NAMPT, SERBP1, NIBAN1, LY6S, CDK6, AIMP1, CASP3, METAP1, ATAD3A, IL15RA, NOP10, CABLES1, IFNG, EIF6, RPS6, POLR2D, TNFRSF4, POGK, MYC, FKBP4, DCTD, CRLS1, MRPL20, NSUN2, ORC2, MORF4L2, YBX1, CD274, TOMM5, WDR43, ST6GALNAC4, KDELR2, CHCHD2, FKBP2, IFIT3, MRPS6, CDK2AP1, CYP20A1, TXNRD3, PSMG2, MED7, MAP2K3, CCL3, HCCS, POLDIP2, TARS1, HARS1, POMP, RPL11, PSMB4, VCP, IMP3, SKIC8, TBL2, TOMM40, RPS19BP1, EGR2, NLGN2, PDCD11, EIF5A, OTUD6B, RBM17, CRABP2, SLC31A1, ISG15, ACY1, PWP1, CCDC50, HSPA8, CIART, PHB2, B4GALT5, DOHH, EEF1E1, SKA3, ATF3, WDR77, JAGN1, UTP6, UBXN2A, UTF1, TIMM17A, RSL24D1, PABPC4, USP10, MRPS22, IDI2, PPIH, NDUFAB1, BST2, MRFAP1, PSMD11, ACOT7, M6PR, CCT5, EIF2B4, PRELID3B, SIVA1, SYNGR2, TOMM70, LONP1, EIF3G, TIMM10, NDUFAF2, RPN1, BAG2, SERPINB9, PFDN2, STIP1, LMAN1, RPL10L, MIF, LARP4, POLR1C, SNU13, PYCR3, UBIAD1, PDAP1, COX7B, RPS28, NFKBID, CCT7, GNPNAT1, CHCHD10, PLA2G12A, NAF1, DKC1, PSMC4, PLSCR1, CEP83, ZNRD2, AATF, BOLA3, HMGB1, KYAT3, WDR18, PHB1, DDX3X, FAM185A, CCR5, POLR3D, TFDP1, PSMA7, RILPL2, RPL10A, GSPT1, TNIP3, PSMB5, UTP11, PA2G4, PWP2, RPP40, HIF1A, FURIN, NOP16, ATF6, NOC4L, RBBP7, L2HGDH, COQ10B, AHSA1, UBTD2, LRRC59, IFT57, BOP1, CDV3, NOLC1, AIFM1, PSMD12, NPM3, CNIH4, UHRF1, RAB8B, NR4A2, PRPF19, PKM, DHRS13, NFKBIB, CBX3, PLAC8, BCCIP, RPAP3, WDR75, TMEM70, NUFIP1, MRPS10, HNRNPAB, PTPRS, NFKB1, ISG20, STK39, IRF8, AK2, ELAC2, E2F5, EIF4E, ECD, NIP7, TOP1MT, PRDX1, MTAP, TNF, IRF4, ZWINT, PEBP1, RUVBL2, MRPL50, MRPL54, CCR8, DDX20, SPRY1, AZIN1, EEF1AKMT1, HDGF, NEK6, AGPAT5, DDX56, PPIA, PSMC5, HSPA4, RPS23, PLK3, SCO1, PSMG3, ARL5A, GAPDH, RPL35, CDK2, UQCRB, UBE2V2, FUS, SNRPD1, PLEK, PDXK, BANF1, JAML, SLC4A7, MPHOSPH6, CDCA7, WDR12, IFITM3, GTF2E2, POLR1B, FTSJ3, PIM3, EIF4A1, DCAF13, LTA, FNIP2, TBC1D24, RBM8A, TOP1, CDKN1A, MRPL15, EIF4H, SLC29A1, MMACHC, LIF, MCM6, WDR3, HIC1, WDR36, BATF, LDHA, TAF1D, KRTCAP2, EIF3C, MRPL36, ELP5, UTP4, COX6C, CD24, RPL7L1, SLC19A2, LARS1, ALCAM, MRPL11, RPL9, PSMD6, HSF2, TOMM20, MRPS18A, EBNA1BP2, RBX1, PSME3, HAX1, TOMM7, NOP56, PSMC2, RANBP1, ADAP1, FDX2, TIGIT, AHR, MRPS27, TMEM147, STRAP, CHORDC1, AARS1, SMYD2, SHQ1, IL21, RPF2, DPY30, DDT, NME6, KDM2B, TNFSF11, RPL10, UBE2L6, KSR1, STX11, PUS7L, RPL18, AIMP2, CLIC4, GFM1, NSFL1C, ANP32E, PTMA, POLR2H

Column: DataSheet_1.xls-Fig_1G-CD8_TCR_specific_DOWN
Caption: Advanced qPCR mix (Wisent). Primer sequences used for specific mRNA amplification are listed in **Supplemental Table S1**  Click here for additional data file
Genes (551): MBLAC2, INSYN2B, ACAP1, NLK, ALDH6A1, RACGAP1, KLF13, BNIP3L, B4GALT1, SLC9A9, ZMYM2, UBALD1, MICAL1, FRMD8, ZNF260, ARHGAP9, MARF1, CTDSP1, SPATA6, DUSP7, AXIN2, PRKCZ, PAG1, PLEC, ATF7IP, IP6K2, DEPDC1B, SGMS1, MAP4K3, LNPEP, BICRA, SIKE1, GIT2, ST8SIA4, ARID5B, SH3KBP1, GLIPR1, PKD2L2, SEMA4F, FRY, PREX1, NCF1, PLEKHO1, KHNYN, PHF1, MOSPD1, ADAMTS10, SESN1, DAP, FAM78A, KLHL17, DUSP10, PELI1, DAPL1, ARHGEF1, MAML1, CTPS2, SCP2, ARRB1, ARHGAP15, TENT5A, AKNA, CDC42EP3, SLC14A1, PPP6R2, B3GNT5, GNAI2, ARHGAP18, RCSD1, SMPD2, SP4, SLC44A2, ORAI2, SERF2, SMPD1, IQGAP1, EP300, ABCA1, STK10, MYH9, MYO1F, ARRB2, AMPD1, SGK1, MARVELD1, CXXC5, TNRC6B, RFX3, NEDD4L, PHF20L1, GPSM3, NBEAL1, ZMIZ1, CBX7, CNP, MAML2, FYCO1, ITGB7, GLCCI1, LASP1, LRRC8C, MKNK2, LIPA, ACTN1, DIPK1A, ZER1, ST6GAL1, HIPK1, GNAS, GPR21, TLE4, SNX14, PECAM1, CNOT2, SSH2, ATXN7, ITGA4, SRPK2, PRKD2, KAT2B, SERPINI1, ETS1, ZC3H6, ZDHHC20, PKN1, TTC7A, RPRD2, NSD3, ACP5, KMT2A, SMARCA2, SLC16A5, MAP3K3, FYB1, UBASH3B, FCGRT, SCARB2, RAB37, PSAP, SPPL3, LBH, POLI, ARID1A, ACAA2, PACS1, ADGRG5, SCML4, PGAP1, UNKL, KMT2E, TRIB2, RCN3, USP28, SYT11, CDC42SE2, NUMA1, STX2, NEMP2, TPCN1, HVCN1, KDM3B, ARHGAP25, LGALS8, GPR68, RINL, UBE2H, HECTD3, TXK, ACVR1B, TSHZ1, RB1CC1, PRKACB, SH2D3C, ADCY7, TLN1, LENG8, FCHO2, SIDT1, PRRC2B, SORL1, ANKRD12, ARID4A, OPLAH, KIF21B, RAPGEF4, FAM193B, TIMP2, PCED1B, AAK1, RICTOR, RAVER2, RBL2, GAPDHS, NARF, IL27RA, AMIGO2, DSE, PAIP2, KLRD1, ZZEF1, LATS2, MTSS1, LYST, DYRK1A, CREBBP, UTRN, INTS6L, KMT2C, CDKN1B, MEX3B, NLRC3, FOXJ2, APPL2, PIP4K2A, LEF1, OTUD1, ANKRD44, MAP4K4, RBM33, ITPKB, IL18R1, XYLT2, SYNJ2, CC2D1B, PITPNC1, TSPAN14, UST, CREBL2, HEXB, SLC11A2, RAPGEF2, PTGER1, CD72, BACE1, KDM3A, TRAF3IP2, PPP3CA, JAK1, CNGA1, TBC1D2B, ELOVL7, FOXK1, RAMP1, SLC26A11, NFATC3, GPR146, INSR, TSPAN32, L3MBTL3, ZMYM5, IQGAP2, ATP1B1, FLNA, HMG20A, PIK3R1, MR1, TIPE1, KANSL1, KLF2, KAT6B, SYNRG, CYRIA, IZUMO4, RASA3, EVL, FRYL, WBP1, CHD6, ATG13, RASAL3, GRK6, RETREG1, ABR, SLC49A4, TMEM63A, CNR2, ST8SIA1, ST3GAL4, BCL9L, TNRC6C, GIMAP7, PIK3R5, IQSEC1, SNX33, MCTP2, SZT2, KLF7, ITPR2, GAB3, FGD3, MTA3, HSD17B11, ACSF2, RFESD, CEP350, RTN4RL1, HEATR5B, RGL2, FLT3LG, TENT5C, TET1, KANSL1L, INPP4A, SLC50A1, JARID2, PIAS1, DOCK2, CARD11, SSH1, ING4, ABTB3, CRACR2A, AMPD3, THRA, MED13L, STK17B, ADD1, CHD3, ARHGEF18, INPP5D, PTEN, CD7, MID1, PLEKHN1, IGSF6, PGLYRP2, GDI1, SLC25A36, PRR12, SEC22C, PHF21A, TIPE2, ACSS1, MRTFA, FAM234A, SETD1B, MAP4K2, MADD, RCBTB2, ELK4, ILK, EPHX1, BCL2, JMJD1C, NIPAL3, NBR1, KLF3, PJA2, SEMA4D, ABCA7, CDC25B, SELPLG, PIGV, DENND2D, CROT, CAMK1D, N4BP2L1, TMEM106B, ABCA3, PPM1K, EHD3, EIF2AK3, SMAD7, VIPR1, CRTC3, ITM2B, BBS9, WASF2, ARHGEF6, TMEM59, ARRDC1, S1PR1, RNPEPL1, LEPROTL1, QSER1, TACC1, HAAO, RIN3, ZNRF1, MARK2, ESYT1, IGFBP4, JAKMIP1, GRAP2, AGAP2, WDR37, LRCH4, LIMD2, RGMB, DYRK2, CELF2, DOCK8, ZNRF2, ALS2CL, SAP25, ZNF318, MPPE1, MINDY2, SPN, DPYSL2, THEMIS2, PLEKHM1, IL6ST, PATJ, DENND1C, GPRIN3, ABCD1, KIF1B, SPICE1, SBF1, RNF122, KDM6A, FHIP2A, CPM, RNF144A, PHC3, CORO7, ADD3, GALNT6, TOX, CALCRL, CPT1A, RNF38, HP1BP3, APP, FHIP1B, LAPTM5, MOB3A, IL7R, BMAL1, CD3G, AKT3, CD96, FOXO1, IFNGR2, ANTXR2, FAAH, SETX, TECPR1, CIC, RARG, STK4, CXCR4, ITGA6, GRAMD4, H2AZ2, TCF7, PLEKHG2, LDLRAP1, ARHGEF11, MAST3, RAPGEF6, KLHL6, PITPNM1, TTC28, DENND4C, TULP4, RASGRP2, HECA, S1PR4, TGFBR2, ADRB2, KLHDC1, ANXA6, ELF4, DNM2, MGST2, PKD1, DOCK11, CCDC88C, CTDSP2, VIM, SEMA4B, CTSA, ACP3, IL17RA, AFF1, NCOA2, CXCR6, ABLIM1, IKBKE, LPIN1, RFLNB, CD79A, SH3GL1, SESN3, FMNL1, CHD2, LIME1, NOD1, TLR1, ARHGAP4, ATP10D, PDE2A, SPRED2, HERC3, CKLF, RASGRP1, SIT1, PPP1R18, PLCG1, FAM117B, GGT1, PPP1R13B, PTPRE, SLC17A9, IFT80, ATP2A3, SLC28A2, NEURL3, SRGAP2, SLC6A19, SNRK, MACF1, OTULINL, GRK2, PRICKLE3, SH3BP1, TTYH3, IL6R, ITPR3, SNTB1, FNDC9, MAN2A2, BCL11B, PIK3CG, ARID1B, ABCA2, LRRC8A, CPEB4, MAP3K1, CD55, TOP2B, RAC2, UBE2D1, ESYT2, NSG2, TNIK, TMIE, AKAP13, PPP2R5A, ST3GAL1, TRPV2, STK38, PACS2, SLAIN1, SLAIN2, ULK2, SGSH, TLE5, SENP7
